Paper: PMC9141593
Source: Rummagene, which extracts columns of genes from supplementary tables. Genes are given as human symbols even where the study used another organism, and not in the table's order.

Column: gels-08-00262.nxml--Formula
Caption: 11 investigates divided into four factorial points, four axial points and three central points. **Table 1**  Experimental design and value of each independent variable and observed response for different nanoemulsion preparationsA (g)F1F2F3F4F5F6F7F8F9F10F11
Genes (9): ATP5PF F10 F11 F2 F3 F5 F7 F8 F9
